Source: Rummagene, which extracts columns of genes from supplementary tables. Genes are given as human symbols even where the study used another organism, and not in the table's order.

Genes (8): SLAMF1, CD48, BCR, SLAMF7, CD244, CD84, LY9, SLAMF6
Column: oncotarget-09-16248.nxml--SLAM_Family
Caption: hematopathologies with an emphasis on their utility in diagnosis and as therapeutic targets (Table **1**)  SLAM members implicated in hematological affections and targeted by diagnosis and therapeutic strategiesSLAMF1CLLALLB lymphomaHodgkin’s lymphomaNon-Hodgkin’s LymphomaSLAMF2MMSLAMF3SLAMF4SLAMF5SLAMF6LymphomaSLAMF7

Paper: PMC5882332
